Paper: PMC3794609
Gene lists read by software from the paper's tables and supplementary files (Rummagene). Names were converted to human gene symbols, whatever the organism studied; row order is not kept.

Column: supp_gkt661_nar-01095-met-n-2013-File004.xlsx-Suppl_Table_S5-Unnamed_2
Caption: Supplementary Data
Genes (51): ABCC8, ACTA1, APP, ATM, BUB1B, CCND1, CD3D, CDS1, CHD7, COL7A1, COL9A2, CP, CSRP3, CYBA, CYBB, DCLRE1C, DCX, DNMT3B, EGR2, EIF2AK3, ERBB2, FCGR2B, FOXP3, GAN, GHR, GLB1, GNAS, GRN, HNF4A, HSPB8, IL6, IRF1, ITGA6, ITGB4, KRT1, MAPK8IP1, MPO, MSX1, MYF6, MYL3, NDUFA1, NOTCH3, PDCD10, PKD1, POMC, PRKAR1A, PSEN1, PYGM, SLC25A4, TBP, VHL

Column: supp_gkt661_nar-01095-met-n-2013-File004.xlsx-Suppl_Table_S5-Unnamed_4
Caption: Supplementary Data
Genes (51): ABCA1, AR, ATXN1, BRCA2, BRIP1, CACNA1A, CASP10, CASP8, CDH1, CDK4, DLX2, GDNF, GFAP, GNAI2, HNF1A, IFNGR1, IFNGR2, IL1B, ITM2B, LAMA3, MIP, MPL, MRE11, NCOA4, NDUFS2, NDUFV1, NEUROD1, NR0B2, NSD1, PABPN1, PCM1, PHB1, PHKB, PLAU, PSEN2, PTPRC, RAC2, RET, SGCD, SNCA, SORL1, STAT1, STAT4, TACR3, TCAP, TGM1, TNFRSF11A, TNNI3, TP53, TRIM24, WAS

Column: supp_gkt661_nar-01095-met-n-2013-File004.xlsx-Suppl_Table_S5-Unnamed_6
Caption: Supplementary Data
Genes (50): AP3B1, APOA2, APOB, APOE, BRAF, CD40, CD40LG, COL17A1, COL9A3, CREBBP, CRYAB, DSG1, FGFR2, GNRHR, IKBKG, IL2RG, IL7R, ITGA2B, ITGB2, LBR, LDLR, MC4R, MUTYH, MYH3, MYH7, MYH9, MYL2, NCF2, NDRG1, NEFH, NOS3, PAX6, PDHA1, PIK3CA, PINK1, PKP1, PKP2, PTPN22, RUNX2, SDHA, SDHB, SLC2A1, SOX9, SQSTM1, TNFRSF11B, TNNI2, TNNT3, TPM1, TSC2, UQCRB

Column: gkt661.nxml--Proteins
Caption: are also associated with multiple proteins [e.g. diabetes is associated with 12 distinct proteins (**Table 1**]  The top ranked tissues (TissueRanker versus gold standard) for two example studies in diabetes mellitus type 2 and Leigh’s diseaseDiabetes mellitus type 2 (OMIM #125853): muscle, adipose, ovary, brain, heart and kidney tissueABCC8HNF4AIRS1LIPCMAPK8IP1NEUROD1HNF1AGCKIGF2BP2TCF7L2IL6PPARGLeigh’s disease (OMIM: #256000): Brain and muscle tissueDLDNDUFS4NDUFV1SDHANDUFA2
Genes (17): ABCC8, DLD, GCK, HNF1A, HNF4A, IGF2BP2, IL6, IRS1, LIPC, MAPK8IP1, NDUFA2, NDUFS4, NDUFV1, NEUROD1, PPARG, SDHA, TCF7L2
